Gene lists read by software from the paper's tables and supplementary files (Rummagene). Names were converted to human gene symbols, whatever the organism studied; row order is not kept.

Genes (5): TRPA1 TRPM8 TRPV1 TRPV2 TRPV4
Column: fphys-12-762847.nxml--Antibody
Caption: normal goat serum for 30 min and incubated with mixed two primary antibody (1:100; **Table 2**)  Primary antibodies used in immunohistochemistry experimentsa-SMAPiezo1Piezo2TRPA1TRPM8TRPV1TRPV2TRPV4Vim

Paper: PMC8774296
